Paper: PMC11904404
Source: Rummagene, which extracts columns of genes from supplementary tables. Genes are given as human symbols even where the study used another organism, and not in the table's order.

Column: tet_selected_20_bbaf092.xlsx-streme_selected_20-Unnamed_10
Genes (85): CTCF, E2F2, ESR2, FERD3L, GLIS2, GLIS3, GRHL1, HSF4, IRF7, KLF11, KLF13, KLF16, KLF17, KLF2, KLF5, KLF6, KLF9, MSC, MYBL2, NFIB, NFIC, NFIX, NFYB, NHLH2, NR1D1, NR2C2, NR2F1, NR2F6, PATZ1, PPARG, PRDM9, REST, RREB1, SNAI3, SP8, SP9, SPDEF, SPIB, SPIC, SREBF1, SREBF2, TBX21, TFAP4, TFCP2, THRA, TP53, TP73, ZBTB24, ZFP14, ZFP42, ZIC1, ZIC4, ZIC5, ZKSCAN3, ZNF135, ZNF140, ZNF148, ZNF157, ZNF16, ZNF184, ZNF214, ZNF257, ZNF274, ZNF281, ZNF320, ZNF343, ZNF382, ZNF418, ZNF454, ZNF460, ZNF528, ZNF574, ZNF667, ZNF669, ZNF675, ZNF682, ZNF684, ZNF701, ZNF75D, ZNF76, ZNF8, ZNF816, ZSCAN16, ZSCAN31, ZSCAN4
